Paper: PMC6928121
Gene lists read by software from the paper's tables and supplementary files (Rummagene). Names were converted to human gene symbols, whatever the organism studied; row order is not kept.

Column: fcvm-06-00170.nxml--Genes
Caption: in TnT mutant-LV, but not MyHC mutant-LV, at both time points (Figures 6A,B and **Table 3**)  Gene expression in mutant mouse-LV compared to littermate control-LV at 5 and 24 weeks of ageANPBNPTGFB1TGFB2TGFB3TGFBR1TGFBR2CTGFmiR-29amiR-29bmiR-29cPri-miR-29aCOL1A1COL1A2COL3A1ELNSOD2CAT
Genes (14): CAT, CCN2, COL1A1, COL1A2, COL3A1, ELN, NPPA, NPPB, SOD2, TGFB1, TGFB2, TGFB3, TGFBR1, TGFBR2
